Paper: PMC7083127
Source: Rummagene, which extracts columns of genes from supplementary tables. Genes are given as human symbols even where the study used another organism, and not in the table's order.

Column: Table_6.XLS-ceRNA-Unnamed_2
Caption: a ceRNA network through integrating the above circRNA-miRNA and miRNA-mRNA interaction networks (Figure 5C, **Table S6**)  Click here for additional data file
Genes (80): PSMB8 CXCL5 CXCL11 USP18 CYTL1 BACH2 CXCL10 TRIM14 C1R CD47 IRF1 MX2 TRIM21 CCL20 MYCN OASL IFI44 CXCL9 GBP4 ISG20 MR1 PARP9 SHFL CMPK2 TLR2 ITGAE CASP1 TRIM22 IRF7 IRAK3 TMC8 RIGI OAS1 IFI6 IFIT1 STAT2 IL6 TLR3 SAMHD1 ADAR CCL5 HLA-E TRIM56 TRIM5 IL15RA C1S OAS3 ISG15 PTPRD SP100 IL16 IRF9 VCAM1 IFI35 PSME1 STAT1 MX1 PSME2 JAK3 TRIM6 TRIM25 GBP3 PARP14 PARP10 TRIM38 BST2 GBP1 OAS2 SAMD9 TNFAIP3 NOD2 GBP5 IFIT2 MYD88 IFIT3 CFH TAP1 HLA-B KLRG1 ICAM1

Column: Table_5.XLS-miRNA-mRNA-Unnamed_1
Caption: genes of these 16 DE miRNAs and constructed a miRNA-mRNA interaction network (Figure 5B, **Table S5**)  Click here for additional data file
Genes (320): GBP1 RPL39 SPATS2L TNFAIP2 IL23A PSME2 LGALS9 JAK3 ISG15 MOB3C CXCL10 PSMB9 GBP4 CMPK2 C4orf33 CFH NCOA7 EEF2 IRF1 SLC38A5 SHFL TNFSF13B MLKL BIRC3 PHF11 ART3 HERC5 CXADR DTX3L PI4K2B ADAM28 DHX58 TRIM5 SLC16A4 EEF1G HSH2D IFI6 MX1 PLAAT4 CEACAM1 C1R SUMF1 ATF3 CASZ1 TENT5A RBM43 HLA-E CNP SMTNL1 UBD DDX60 RNF114 ADAR PTGFR RPL22 PLEKHA4 HELZ2 PMAIP1 TAP2 UBA7 HLA-F TRAFD1 APOBEC3F EIF3F RGS20 LGMN RSAD2 RND1 UNC93B1 MOV10 MAL2 GCNT4 GTPBP1 HLA-A SP110 CYTL1 SLC7A2 MSX1 CCND3 TLR3 ACOT7 TNFRSF10D CGAS SLC15A3 SPIN4 CD68 RPL5 CD47 NMI TRIM14 PARP14 TRIM25 TRANK1 PABIR3 RPS3A MX2 FAT3 BLZF1 C1S SLC1A3 ZMAT3 APOBEC3D GBP3 RPL7 H2BC26 CXCL3 TMEM140 TNFAIP3 RBCK1 CCDC178 CXCL11 SYTL3 PML TTC39B STAT1 SELE MOCOS CTSS ICAM1 SLC7A14 ANKFY1 CH25H CXCL5 SYNPO2 SMCHD1 LAMP3 RPS29 AGRN TMEM62 CSF1 PCDH12 HEXD NUP210 TLDC2 OAS3 PARP12 EIF3L OAS2 RIGI IRAK3 IFIH1 IFI44 RTP4 STAT2 JADE2 N4BP1 MAP2 TAPBP TRIM38 ANGPTL6 APOL6 SAMD9 ACSL5 APOBEC3G CCL8 ISG20 CPED1 EEF1B2 BRIP1 TAPBPL TXNIP PLAC8 LGALS3BP PDCD1LG2 PATL1 MFSD12 IFI44L NT5C3A IFIT5 PLEK FLT3LG EPSTI1 NOD2 SLC9C1 CXCL2 EIF2AK2 IFITM3 TREX1 BTN3A2 B2M BST2 IFI35 IGFBP6 OASL PPM1K PTGS2 OLFML3 PPM1L IL16 JCHAIN MASTL SOD2 HES4 CHMP5 CALML3 IFI16 SECTM1 IL6 THEMIS2 GOLM1 CASTOR2 IL18R1 BTN3A1 ETV7 SAT1 OAS1 TFEC LSMEM1 SLC25A28 NT5E CMTR1 GMPR SESN3 CCL4L2 LY6E ZC3HAV1 RBMXL2 IFI30 UBE2L6 IFIT1 ZNFX1 H1-0 IFI27 LPIN3 BDKRB2 ERAP2 PARP10 ACO1 OGFR TNFSF10 KLRG1 NLRC5 WNT9A IRF7 VSIG10L EIF4B CXCL9 PLA1A RNF213 RNF19B GBP5 CX3CL1 PARP9 ADCY7 FBXO6 MYCN ZCCHC2 MYD88 BATF2 CFLAR BACH2 TMC8 GNA14 TLR2 APOL1 SP100 HLA-C CCL20 TRIM6 CSF2 IFIT2 HLA-DOB SAMD9L SCLT1 CXCL1 IL7R TRIM56 TAP1 GCH1 BFSP1 BTN3A3 ITGAE MDGA1 TDRD7 XAF1 SLFN5 SPTBN2 PTPRD MDK SLC2A3 IFITM1 IRF9 CCL5 PLSCR1 HPSE EEF1A1 PSME1 CAPN3 DDX60L H4C2 GBP2 TMEM229B TRIM22 KLF4 LAP3 CASP1 IL15RA HERC6 PNPT1 HLA-B USP18 SAMHD1 APOL2 DACH1 APOL3 CLDN23 CFB MR1 RIPK3 PSMB8 VCAM1 NAPA IFIT3 BTC PRRG4 ANGPTL1 EGR1 STX11 TRIM21 IDO1

Column: Table_2.XLS-DE_mRNAs-Unnamed_2
Caption: We detected 788 DE mRNAs, i.e., 690 up-regulated and 98 down-regulated mRNAs (Figures 3A,B, **Table S2**)  Click here for additional data file
Genes (357): PLSCR1 TMC8 HELZ2 BACH2 BLZF1 ADAR SYNPO2 TREX1 ZCCHC2 ISG20 BRIP1 RPL22 NEURL3 UNC93B1 GBP3 HERC5 MOV10 IFI44L IL6 TRIM56 TRIM5 GBP5 TNFAIP3 VCAM1 MYD88 ISG15 PMAIP1 PPM1K STAT2 OASL TRIM14 ACOT7 CALML3 PCDH12 TLDC2 TRIM21 RET RFLNB TRIM38 SAMHD1 SP110 CD47 PRRG4 APOL6 CXCL2 EEF1A1 KLRG1 TDRD7 SLC38A5 MYCN HSH2D EIF4B WNT9A TAP1 TXNIP SLC9C1 ICAM1 TRIM6 SAT1 SHFL AGRN GBP2 TAP2 PTHLH MAL2 NT5E CASTOR2 ERAP2 H4C2 TMEM62 TLR3 JCHAIN JAK3 NDUFAF8 IRF7 TRIM69 SPTBN2 TRAFD1 OAS3 TAPBPL EPSTI1 OAS2 EIF3F BTN3A2 JADE2 RSAD2 CCL4L2 SPATS2L LGALS3BP PSMB10 STAT1 MDK HLA-A GTPBP1 PSMB9 BIRC3 SLC16A4 CH25H APOBEC3F CNP OLFML3 PARP14 RBCK1 ANAPC15 PTGFR TRANK1 CD68 UBD CIMAP1B IGFBP6 ZNF107 SP100 DDX60 NT5C3A H2BC26 CXCL3 SAMD9L CYTL1 CXCL10 HPSE SESN3 RGS20 APOL3 PATL1 CXADR RNF19B DHX58 IFI44 MSX1 PARP10 DACH1 TNFSF13B KIT ZMAT3 VSIG10L NLRC5 APOL1 IRAK3 ATF3 ZRSR2 USP18 GCH1 B2M SCNN1A PML THEMIS2 IFNB1 NOD2 EEF2 MOCOS NCOA7 CMPK2 BTN3A3 IFIT2 CSF2 SLC45A4 LPIN3 PSMB8 HLA-E DSP TMEM140 NUP210 CX3CL1 CSF3 PLEKHA4 CXCL8 SOD2 CCL8 RPS29 RBMXL2 PDCD1LG2 TMEM229B CNTN4 TNFAIP2 APOL2 CCDC178 CLDN23 GOLM1 HLA-B MAP2 STX11 IFI27 SLC7A2 ETV7 OGFR ZC3HAV1 HLA-F MTURN LAP3 IL18R1 MX1 FBXO6 CFLAR LY6E CHMP5 TENT5A GCNT4 IFIT5 EIF3L ANGPTL6 IFIT1 IFIT3 CMTR1 BFSP1 RIGI IL4I1 CXCL16 IFITM3 IL18BP PHF11 ANGPTL1 UBA7 MR1 UBE2L6 NMI GMPR IFI6 NAPA TNFSF10 SLC2A3 SETDB2-PHF11 CXCL5 LGALS9 EIF2AK2 ZNFX1 CXCL1 TNFRSF10D CCL20 EGR1 XAF1 CXCL9 PPM1L TTC39B GNA14 H4C5 TFEC PSME1 SMTNL1 C1R DDX60L RTP4 BTN3A1 IFIH1 SLFN5 PLEK APOBEC3D OAS1 C1S ANKFY1 TYMP TLR2 MASTL PABIR3 IRF1 CCL5 HERC6 ACSL5 ACO1 APOBEC3G RNF213 CASP1 DTX3L H1-0 HLA-DRA CTSS SCLT1 NOCT GBP4 CFB CAPN3 CASZ1 SUMF1 PLAAT4 IRF9 IDO1 TRIM25 RBM43 PSME2 CSAD IL23A MOB3C GANC LGSN PI4K2B CFH IFI16 HEXD ENKUR TAPBP MLKL PPFIBP2 CGAS IFI35 LMCD1 CEACAM1 EEF1G ADCY7 PARP9 CPED1 SELE EEF1B2 SPIN4 CXCL11 SAMD9 MFSD12 C20orf204 HES4 HLA-DOB GBP1 LGMN RNF114 SLC25A28 MX2 TNFSF18 IFI30 BST2 SECTM1 BDKRB2 SMCHD1 LIPC IL15RA BATF2 PLA1A BTC RIPK3 LSP1 PTGS2 ITGAE SLC15A3 MDGA1 C4orf33 IL7R TRIM22 IL16 SLC7A14 KLF4 RPL5 LAMP3 ART3 IFITM1 RPL39 CSF1 PTPRD XRN1 H4C13 PNPT1 N4BP1 HLA-C RND1 RPS3A CCND3 RPL7 PARP12 C2 PLAC8 SLC1A3 SYTL3
